Source: Rummagene, which extracts columns of genes from supplementary tables. Genes are given as human symbols even where the study used another organism, and not in the table's order.

Genes (98): ABCC4, ABCC5, ABCD2, ACSL1, ADAM19, ADGRG3, AK5, ANK3, ANKRD28, ARG1, ARHGEF12, ATAD2, ATRX, BIRC3, BMX, BRIP1, CAMK4, CENPE, CEP126, CEP290, CPED1, CPLANE1, CRISPLD2, DAAM2, DAPK2, DDX60, DENND4A, DOCK10, DOCK5, DOCK9, DPY19L3, DSC1, DYSF, DZIP3, EEA1, EPS8, ESF1, F5, FANCI, FBN2, FGD4, FLT3, FMNL3, FRY, GBP4, GRB10, HAL, HSPH1, IGF1R, IGF2R, IL18R1, IL1R1, IL1R2, INPP4B, KIAA0319, KIF1B, KIF20B, KIF21A, KIF2A, KNL1, KNTC1, KTN1, LRP1, MGAM, MGAM2, MLLT3, MME, MMP9, MPHOSPH9, MTARC1, MYOF, NEDD4L, NELL2, NOC3L, NSUN7, NUP107, PADI4, PFKFB2, PLD1, POLA1, RBL1, RUBCNL, SCAPER, SKIC3, SLC11A1, SLC24A4, SLC26A8, SLC37A3, SMC2, SMC6, TENM1, TPST1, TTN, UTP20, VPS13A, WDFY3, ZNF845, ZNF91
Column: 12967_2017_Article_1174.nxml--Ensembl
Caption: The 100 genes mostly dysregulated (54 up-regulated vs. 46 down-regulated) by the **2**  List of the 100 most dysregulated genes due to the 24h effect of BEABCC4ABCC5ABCD2ACSL1ADAM19AK5ANK3ANKRD28ARG1ARHGEF12ATAD2ATRXBIRC3BMXBRIP1C5orf42CAMK4CASC5CENPECEP290CPED1CRISPLD2DAAM2DAPK2DDX60DENND4ADOCK10DOCK5DOCK9DPY19L3DSC1DYSFDZIP3EEA1EPS8ESF1F5FANCIFBN2FGD4FLT3FMNL3FRYGBP4GPR97GRB10HALHSPH1IGF1RIGF2RIL18R1IL1R1IL1R2INPP4BKIAA0226LKIAA0319KIAA1377KIF1BKIF20BKIF21AKIF2AKNTC1KTN1LRP1MARC1MGAMMLLT3MMEMMP9MPHOSPH9MYOFNEDD4LNELL2NOC3LNSUN7NUP107PADI4PFKFB2PLD1POLA1RBL1RP11-1220K2.2RP11-182I10.3RP11-76E17.3SCAPERSLC11A1SLC24A4SLC26A8SLC37A3SMC2SMC6TENM1TPST1TTC37TTNUTP20VPS13AWDFY3ZNF845ZNF91

Genes (97): ABCC4, ABCC5, ABCD2, ACSL1, ADAM19, ADGRG3, AK5, ANK3, ANKRD28, ARG1, ARHGEF12, ATAD2, ATRX, BIRC3, BMX, BRIP1, CAMK4, CENPE, CEP126, CEP290, CPED1, CPLANE1, CRISPLD2, DAAM2, DAPK2, DDX60, DENND4A, DOCK10, DOCK5, DOCK9, DPY19L3, DSC1, DYSF, DZIP3, EEA1, EPS8, ESF1, F5, FANCI, FBN2, FGD4, FLT3, FMNL3, FRY, GBP4, GRB10, HAL, HSPH1, IGF1R, IGF2R, IL18R1, IL1R1, IL1R2, INPP4B, KIAA0319, KIF1B, KIF20B, KIF21A, KIF2A, KNL1, KNTC1, KTN1, LRP1, MGAM, MLLT3, MME, MMP9, MPHOSPH9, MTARC1, MYOF, NEDD4L, NELL2, NOC3L, NSUN7, NUP107, PADI4, PFKFB2, PLD1, POLA1, RBL1, RUBCNL, SCAPER, SKIC3, SLC11A1, SLC24A4, SLC26A8, SLC37A3, SMC2, SMC6, TENM1, TPST1, TTN, UTP20, VPS13A, WDFY3, ZNF845, ZNF91
Column: 12967_2017_Article_1174.nxml--Gene_symbol

Paper: PMC5372268
